Paper: PMC11944229
Gene lists read by software from the paper's tables and supplementary files (Rummagene). Names were converted to human gene symbols, whatever the organism studied; row order is not kept.

Column: metabolites-15-00158.nxml-Table_3-Gene_Name
Genes (9): HSP90AA1, ACTN2, ACTA1, SOCS3, RUNX2, PTK2, CXCR4, EGF, IL10
